Gene lists read by software from the paper's tables and supplementary files (Rummagene). Names were converted to human gene symbols, whatever the organism studied; row order is not kept.

Genes (78): CYP17A1, BBS1, FOXL2, PROKR2, FSHR, HESX1, BBS4, DMRT2, SOS1, DMRT1, NR0B1, FGF8, PROP1, MAMLD1, CYP21A2, TAC3, TTC8, HSD3B2, SOX9, LHCGR, BMP15, GATA4, TRIM32, VAMP7, PTPN11, LEP, CHD7, HFE, BBS2, RSPO1, AMHR2, MAP3K1, CBX2, WWOX, KDM5D, CYP11A1, ZFPM2, GNRHR, WNT4, NR5A1, ATRX, FGFR1, SOX3, WT1, GRIP1, KISS1R, ARX, ARL6, LEPR, DHCR7, BBS10, PROK2, SRD5A2, CYP19A1, AR, AKR1C4, HHAT, LHX3, MKKS, TACR3, FREM2, DHH, POR, BBS12, BBS7, HSD17B3, BBS9, SRY, AKR1C2, GNRH1, FGFR2, STAR, AMH, FRAS1, BBS5, PCSK1, STAG3, ANOS1
Column: v1.xml-Table_1-Gene

Paper: PMC5714504
